Paper: PMC8131922
Gene lists read by software from the paper's tables and supplementary files (Rummagene). Names were converted to human gene symbols, whatever the organism studied; row order is not kept.

Column: mmc7.xlsx-1-Gene_Names; mmc8.xlsx-1-Gene_Names
Caption: Supplemental Table S6
Genes (1940): DBNL SNW1 NAP1L1 LANCL1 ETFB RPL7L1 MGST1 PYM1 EXOSC3 PSMB3 PHLDB2 RPL7 RPL30 YWHAH PGD SCARB2 EIF4E KRTAP19-7 RPL19 ITGA6 DCTN2 SLC25A13 TRIP13 VDAC1 NUP50 RPS27A SF3B1 UBAP2L EZR LAMC2 EXOSC10 CTNNB1 SSR4 BUD31 VAMP2 GAPDH S100A13 RPS15A HTATIP2 WBP11 DOHH AK1 STRAP RPF2 ACTR2 PDIA5 SRSF4 TNPO1 ARCN1 EXOSC4 NUP35 BCLAF1 API5 EIF3M HADH NUDT5 PFDN4 ESYT1 RBM10 LDHA VKORC1 IFITM1 CCDC124 SND1 PPIB ISY1 APEX1 DCUN1D5 PSMD13 RPA1 ARL1 HSPA4L EIF3E SNX6 GCLM CIAPIN1 SNRPD1 PAFAH1B3 RPN2 TMEM167A SAFB ALDH9A1 CYB5B DLD IARS1 MTDH MAN2A1 RPL29 TJP2 METAP2 SRP14 TARDBP MRPL58 NDUFA3 WDR3 ABCB10 DCTN3 UPF1 H1-4 DSG1 RBBP4 ABLIM3 ACADSB DDX6 MYO1C LAP3 XPO7 NANS KRTCAP2 CAND1 KPRP CAD HIBADH GNB1 HAUS3 EIF3G CORO1B GRPEL1 PLOD2 ASS1 NDUFA2 PSMB7 DDX21 RTRAF XRN2 CSK TRIP12 CALR ACTL6A MCM6 XRCC6 PABPN1 NQO1 BAG2 STK24 DNPEP TRMT10C VASP RAD50 SHMT2 STOM CFL1 SRSF3 PMPCA PARVA ME2 H2BC11 CBFB PSMB4 HDGFL2 GMPS MRE11 SNAP23 SDHA HNRNPH1 NDUFB4 SMARCD2 EMC3 RRBP1 P4HA1 CNBP NLE1 CNN2 C1orf116 TIMM50 ECPAS DNAJB1 RHEB BZW2 PLPBP RPL27 SNX2 H2BC12 ATXN10 YES1 RRP1 EIF3J EEA1 TOMM70 AHNAK2 IDE SAE1 DHX36 CCAR1 CAVIN1 CCT5 ALDH7A1 UTP4 HSPBP1 GPI PCNP PPP1CB PPT1 RPL4 DDX56 PRKDC RPS29 SEC13 TEX264 CAMSAP2 CANX AGK NAT10 MYL6 MRPL15 SERPINB12 AIDA TES DDX27 TMED7 ACTR3 TIMM9 CEP89 FARSA CYSTM1 REPS1 UBE2V1 ACACA PSMC1 ETF1 FAM162A PRPF4 COPG1 INF2 TMEM263 YWHAG ERO1A TXLNA PPIL3 NFS1 FKBP1A NAE1 MANF TAX1BP3 CIAO1 EIF4B NUP93 TMX1 CLTB KRT5 STT3A CYB5R1 COA6 SNU13 SEC61B DSG2 EIF3A OMA1 STIP1 PTER SPTLC2 HNRNPH3 CDC16 MAGOHB BACC1 NOP2 SQOR BZW1 NUDC PFKP MESD DAP3 NMT1 NHERF1 PPP2CB KARS1 VPS35 RPS20 SNX3 EHD1 RAB3GAP2 ACLY SRSF1 CDK9 MRPS23 UQCRC1 RPS17 EIF3D TBCB MT-ATP6 JPT1 FLG2 RPL12 RDH11 RAB14 RDX MVD RECQL ANXA5 CYP51A1 DIAPH1 APMAP HNRNPA1 NPM1 RBM14 AP3B1 RPS11 CAVIN2 TP53BP1 RPL28 KRT7 NONO MTPN YIPF5 PGM1 ACOT13 COPA RPL18 FKBP3 CALM1 MRPL12 MRPL10 FTSJ3 DDX5 CLASP2 SLC3A2 RPL6 MRPS18B TPI1 TALDO1 DNAJC7 NAA10 MYL12B TPM3 SLC30A1 IPO7 SRP19 SNRPA1 EIF2B5 BRK1 CTNNA1 ARF5 LUC7L OTUD6B EXOC8 MCM4 PDLIM4 LTA4H KHSRP CSRP1 CS RFC3 YWHAB LSM8 PCYOX1 NAMPT PPP3CA ATP6V1B2 C1QBP PCK2 SEC11A TMSB10 H1-3 LIN7C ANXA1 ZPR1 CAPZA1 XPO5 CSNK2B SON FAF2 RPL13A LSM12 CMPK1 ACTR1A MTA2 GNAS RARS1 ISOC1 RPL22 TPD52L1 PSPC1 YIF1B FBXO22 TMX3 MRPL14 RETSAT SERPINB5 H2AC20 KRR1 VTI1B PRMT1 TIMM8A SCCPDH CHTOP UBA3 ARFGAP1 NDUFS4 SYNGR2 PPIA SMC3 GLO1 SMU1 BCL10 CPSF1 DNAJB11 PREP MRPL37 NPM3 GTPBP4 KRT77 ESYT2 SUPT16H KRT14 HSPA1A WDR1 DNAJC3 RPS23 MLEC PRKCSH CD99 XPNPEP1 GNG12 OGDH FLNB UTP3 GCN1 TOR1AIP1 FXN VDAC2 TAGLN2 PTMA PCNA PTGES MRPL27 PES1 DNPH1 EIF1AY HGS IGF2BP2 PRMT5 RRP12 PPM1G H1-10 TMED1 MRPL18 ANP32E SLC25A3 ADPGK TIMM13 BROX ZC3HAV1 DNAJC10 ACTB CCT8 LMAN1 CYFIP1 NNMT PUF60 MAPRE1 UFL1 EXOSC1 SNRPB RPL13 PSMF1 GFM1 ILF2 SNRPB2 PDLIM7 MCM2 SART3 ATP5PO RPL9 ADGRD1 FLOT2 STX6 WDR77 PDXK AKR1A1 HSPB1 MRPS26 H1-2 BUB3 SQSTM1 TM9SF2 SELENOH CCT4 CRTAP NAP1L4 KRT2 LUC7L2 LOC102724594 HSPA9 RANBP2 YPEL5 YTHDF3 HMGA1 DAG1 KPNB1 TMED10 S100A7 HMGA2 GADD45GIP1 BCAP31 SEC24B DSP RALY ECHDC1 SAR1A P4HA2 PPIF CPPED1 LYPLA2 ACY1 RPS21 FKBP5 BAIAP2L1 HNRNPD COA3 NAXE LBR PAFAH1B1 EFTUD2 MSH2 SSB AHCY PLEC AFDN MIF DNAJA2 PSMD4 YWHAQ IDH3B LUZP1 PRPS1 PHB2 FDFT1 SLC25A5 SLC7A1 MAP1S GIGYF2 FIS1 PHB1 MATR3 CDC42 UCHL3 GSTP1 PTGES3 VAPA SEC14L2 YLPM1 SNRPE AGPS MAK16 RFC4 CLTA RPL32 EMG1 S100A11 CELF1 PSMD3 DEK ARL8B RANBP1 TTLL12 PRDX1 SFXN1 EIF5B IFI16 MIMS1 NUCKS1 S100A10 FKBP4 CHCHD3 MRPL20 RAP1B CCDC43 NCAPH GSTK1 RPLP0 ATP5PF CSTF3 KRT17 CDKN2AIP ATP6V1H DKC1 MZT2B RPN1 RPS16 PPP4C ACSL1 SAMM50 DCXR TNS4 CD9 GPS1 HMGB3 SNRPD2 RPL36 UBLCP1 ACTN1 CKAP5 TECR NCLN CTPS1 KRI1 ITPR3 ALDOA ACOT7 HSD17B4 MAL2 CLUH HDAC2 NPC1 AP2A1 VARS1 ITGAV SRP68 ZRANB2 NOP58 SNRNP70 TOP2B EPRS1 PRKAR2A PBDC1 KLC1 PGAM1 SERBP1 EIF2S1 STAU1 RAB32 PAICS UROD ARPC3 RLIG1 MRPL3 BTF3 IMPDH1 NAPRT VAT1 GMPPB TUBB6 EIF5A STX7 TBL1XR1 EIF4A3 KRT16 TMED9 PSMC5 PSME2 RPS12 TUBA1C MYO1B CBX1 AP1G1 FXR1 ERGIC1 SACM1L PPP1CC CHMP2A TUBB2B RPL36AL SCFD1 TWF1 PSMA4 THUMPD1 SNX5 HSPA4 PALM2AKAP2 OSBP SPTBN1 MIX23 TRIP6 TBC1D15 C11orf98 PSMD5 ATAD3A SKP1 SNCG HSP90AB1 ECHS1 PDCD4 SRP54 CCDC6 RBM26 SLTM CACYBP COPZ1 PXN NAA15 HSPA8 ZC3H11A TP53I3 ITCH UBXN7 MRPS11 AKR1B1 VAMP8 ECI1 RPS7 SACK1H SH3BGRL3 MACROH2A1 SSR1 PPID PKM PRDX3 GYG1 TXNDC5 NSFL1C RPS19 RRAS2 FASN SPTAN1 ANXA6 RPL24 RBX1 SHC1 EMC2 DGKA PRKAR1A HNRNPR TPD52 PGLS NARS1 PSAT1 HMGB1 RUVBL1 LAMC1 QTRT1 GAR1 RPL8 ME1 HSPA5 ACP1 LARS1 NACA SFXN3 MYDGF CD44 AK3 ACAD9 PKP3 CBR1 PSMA6 FKBP9 NENF PSMD14 PMPCB PSMA3 EXOSC5 C8orf33 SSH3 PSAP MGST3 NECAP2 SEC23B YARS1 PDLIM1 UBE2M SMARCC2 ST13 MBNL1 SCP2 CRK GNPNAT1 BANF1 MT2A HYPK WDR43 GSPT1 SPART ACTG1 CTSC PLIN3 TMED2 NCAPG PYGL PAFAH1B2 GFPT1 SMS CPNE1 STOML2 MRPL43 ANP32A MICOS10 PRRC1 RAD21 DCTN4 MAP4K4 GPX1 RAB3GAP1 FLII EIF2AK2 MRPL49 NFIC NPEPPS VCP TOMM40 UQCR10 RPL34 LYPLA1 EFHD2 NAPSA STK10 ARL6IP4 LDLR PTBP1 HSD17B12 RPS19BP1 PNO1 ETFA PPIC DCD PFKL MRPS7 WARS1 PYCR2 RPLP1 TRIM28 PPA1 C1orf122 H3C1 DDX46 ATP5MK FBLIM1 PLEK2 RPRD1B CCT7 NOMO3 VAPB LAMB3 TOMM22 RAB5B RNPEP MRPS27 SMC2 CHMP4B GANAB ALCAM RPS3 PITRM1 APRT CALD1 UFD1 NDUFS3 SNRPF LDHB FLYWCH2 VPS26B ARF3 TXNDC17 DARS1 UCHL5 PYGB EIF6 ALDH1L2 ADRM1 HYOU1 SET DNAJC2 LETM1 PDS5B PLOD3 HEBP2 APEH SRPRB PALLD GLRX3 RCC1 TWF2 S100A14 RAB6A MYG1 ITGB6 PPCS ERH TMEM165 PSIP1 TKFC ALDOC CLTC ETHE1 PRPSAP1 ERGIC3 PSMA5 RCC2 USO1 RPL15 ESRP1 GPHN SRSF9 GOLGA3 DNM1L RHOC CLIC1 PTMS ZNF207 RPL31 TAGLN XPO1 SRI CARS2 PLCB3 PPIH PRP4K NCKAP1 P3H1 DTD1 RPS24 TUBA4A EGFR RPS27 RCN1 LSS YWHAE BAG3 GLG1 UBR4 ITGA2 TCOF1 CPSF7 LGALS3BP GFUS ACSL3 SEC62 KRT18 HNRNPM SRSF6 RBMX AACS PKP2 VPS4B PABPC1 SERPINB8 PML CNPY2 TUBA1A VBP1 GM2A GSDME KRT10 LAMP1 MT-CO2 SDHB ARHGEF1 P3H2 PRKACA RPL3 GNAI2 HMGN1 STT3B SIL1 RAB1B SUMO3 DCTN6 PRSS1 ADPRS PPP2R2A TPM2 SPAG9 MAPK1 NDUFV2 CNOT12 SRRM2 MYADM CTBP1 DDOST NPTN TSG101 RPL23 DDX3X GNAI3 ANXA4 AGPAT5 CLNS1A NUP155 ABCE1 TIMM44 UBA6 TUBB CTNNA2 GOLIM4 REXO2 CAPRIN1 LSM6 DHCR7 DNM2 AP3S1 SH3GLB1 HEXA CBX5 PPP1R18 CHLSN BASP1 DSTN EIF4A1 SERP1 RAB10 ATP5PB NUFIP2 CERS2 TMSB4X PARK7 CMAS RBM39 GLOD4 LIMS2 RBM17 RAB8A IST1 ATG3 AARS2 SUCLA2 RPL27A STRN POLDIP3 IGF2R UAP1 NTPCR PPME1 NDUFS1 COPS4 MTCH2 CTSA USP14 IPO5 TMT1A SYNJ2BP SSBP1 CD82 RAI14 CSTF2 POR TFAM SF3A2 YTHDF2 GGH RPL26 EIF3H AK2 PGK1 LARP1 SHROOM3 CNDP2 AIMP2 EEF1B2 PAIP1 PSMB1 CLINT1 TMEM109 COMT ATP5F1E PDS5A EIF2S2 DCTN1 KRT9 MSH4 PTGES2 EXOC4 TMED4 PNPT1 SRSF10 HSP90B1 ILF3 EEF1G KRT79 RSL1D1 KPLCE GNS PSME1 CSNK2A2 CDC5L S100A6 FHL1 RHOA RAB5A HNRNPC NRAS XRCC5 HMGCS1 UBE2D3 NDUFA6 ZYX GDI2 LYAR HBS1L CSTB PABPC4 PICALM RAB7A EMC4 TPT1 RSU1 GSN SRGAP2 CYCS TBCA GALNS PCMT1 VDAC3 BPNT1 ELP1 U2AF2 ADSL NOP56 SUB1 FUBP3 ABHD10 MAVS PPP4R1 LSG1 PSMB2 AHNAK LUC7L3 NDRG1 G6PD COXFA4 PDCD11 PSMD6 CAPG EIF3K BOP1 DLAT ELAVL1 DPP3 SLC25A22 MAPK1IP1L EIF2B3 KHDRBS1 LRPPRC NUP98 GLUD1 DDX19A TXNL1 EPS15L1 ACIN1 UPP1 RAC2 NPC2 ARPC2 TMEM214 RAN COPB2 PFAS USP5 EIF4G2 DFFA ANXA11 PPP1R11 TRAP1 TPBG PCBP2 GNB4 JUND ACBD3 ATP6V1A AP1B1 VPS26A DRG1 ARPC5 PDIA4 TRIM29 CMBL PI4K2A TIPRL TSFM GSR GMDS SFN TUBB3 SPCS3 DYNLRB1 GGCT WASF2 CSNK2A1 SRP72 ARFGAP2 IDI1 MAT2A CD59 TCERG1 UBE2L3 SFPQ TFRC HK1 SLC25A6 TCP1 NNT CTSB LASP1 IMPDH2 ADK RPL21 REEP5 PSMA1 SEC61A1 TPD52L2 GTF2F1 IQGAP1 NXF1 MRPL1 CAPN1 UQCRB RAB21 CYRIB ATP6V1E1 NME2 PRPF19 NBN MPZL1 EBP COTL1 KRT6A TRMT1 ARPC1A ARFIP1 ATP1B3 ATL3 IDH3A KIF5B PRDX2 GPD2 DUT SNX1 MVK FKBP2 NSDHL NIPSNAP2 RPL10A MAP4 HEATR1 IDH1 FAM114A2 SPR TIAL1 PROCR LMF2 KRT78 DECR1 AIFM1 DCTD ALDH3A2 COX17 ELMOD2 PRPF6 CAP1 OTUB1 RNH1 PSMC3 SERPINE2 SLC25A24 CYC1 SLC1A5 GOLGA5 PIP TKT PDHB AFG3L2 H2AZ1 EIF3L SLC38A1 MCM5 BMS1 TUFM CYB5R3 MAP2K2 ILK SORD PFKM CDC37 SELENOS RPL38 TUBA1B ACAT2 TJP1 PARP1 PGRMC2 RPL7A DHX15 SSR3 CORO1C TSPAN10 PNP TUBG1 NSUN2 AP2B1 CTSD NUMA1 SRSF7 EIF2S3 EEF1A1 PAWR TMX2 PPP1R2 RPS8 CPT1A CORO1A CALU OLA1 TPM4 PRPS2 PDCD5 SRSF2 LEMD2 ATP5ME RPS13 PRPF40A HNRNPA0 YWHAZ SF3B2 GPATCH4 EMD ALDH18A1 EWSR1 MRPS22 UGDH PHGDH CD151 EIF2A LRRFIP1 GATAD2A COLGALT1 H4C1 FEN1 SCAMP3 PEG10 RAP1GDS1 LAD1 CAPZB ATP5MG RACK1 PSMD8 ADH5 CRKL POLR2L HNRNPA2B1 DTYMK CLPP RPL35 RANGAP1 NDUFV1 IDH3G RPL23A GRN AKR1C1 DDX39B HUWE1 LAMTOR1 SUCLG2 AARS1 ENO1 RPL5 RPS14 OCIAD1 GRHPR COG3 RPS10 HINT1 MYBBP1A CDV3 EHD4 TPP2 CAVIN3 CRIP2 HNRNPU BSG ARHGEF2 PDAP1 NME1 GOT1 UQCRC2 AK4 RUFY1 LRBA RPS9 CAV2 CSE1L MRPS15 PEA15 RPS25 SOD2 LIMA1 LSM3 NUTF2 ARPC5L SLC25A11 ADAR SERPINH1 POLR2H SMARCE1 SF3A1 RBBP7 CHRAC1 SEC22B NUP62 S100A16 SNRNP200 PSMD1 KRT1 HNRNPF HSPD1 RPL18A CPSF6 EXOSC2 EML4 KRT15 CISD2 PACRGL S100A4 TMPO PRDX5 ANXA7 CBX3 TRA2B MRPL46 PGM2 MRPS24 RPS4X ATP5F1D FH DBI MRI1 ENSA PPA2 RHOG ATP5F1B DSG3 EPHA2 SPCS2 ERLIN1 CRYZ AGFG1 HSPE1 MISP RCL1 NIT2 PMVK PPP5C RPS3A PURA IARS2 CHMP1B PDCD6IP COA7 FAM120A PLAA DYNC1I2 MDH2 EIF1 CD164 ATP5F1A PPP1CA SF3B3 TUBB2A PRRC2C ECM1 CAPNS1 ESD ASPH RPSA STAT3 MRPL19 SNCA FIP1L1 AIMP1 LGALS1 EEF2 CUL4B FTH1 TFG ATP5PD NRDC CHRNA3 PTPN1 CTNND1 SYAP1 COX4I1 DNAJC9 NIFK MAPK9 GSS RPL11 S100A2 SLC16A3 TMOD3 SLC25A1 PDIA3 DHRS7 ITGB1 ACAA2 PSMC4 CHCHD2 STMN1 COX6C RPS5 MYOF PRKRA TRIM25 ATP2A2 RAB35 NT5E PSMC6 GMPPA DERA YAF2 COX7C FBL DAD1 YKT6 HNRNPDL CLPX OCIAD2 PSMD9 UTP20 EIF3B CPOX SSRP1 ACO2 CAST DPY30 ANXA8L1 PITPNB LAMP2 SF1 TMEM43 CUL4A AHSA1 ANPEP HP1BP3 SOD1 ALYREF SNAPIN TOP1 OXSR1 FARSB PSMD12 CARM1 ATP5F1C PRDX4 GORASP2 SLC25A12 EIF5 TGM3 DHX9 SEC31A PSMA7 HMOX2 DENR NVL EIF4G1 UBE2N SEC63 PHF5A PFDN1 COPE SH3BGRL MDH1 ADSS2 H1-5 MRPL48 SRM PSMC2 ERLIN2 TXNRD1 SF3B6 PNN PDHX PDE12 HNRNPK VCL SYNCRIP CCAR2 DPYSL2 UGGT1 UGP2 BRI3BP TUBB4B CSTA VTA1 MYH10 HDGF WDR36 TOMM34 DDX17 GEMIN5 SUGT1 RNF170 KPNA3 CPNE3 PFN2 MRPL38 PDIA6 TMEM33 KPNA1 EPHX1 FDPS SMARCA5 ATP1A1 UNC45A NAPA PLS3 OAT HNRNPUL2 OXCT1 MRTO4 HSD17B10 POP1 DDX47 RPRD1A LGALS3 RUVBL2 MTHFD1 SMC4 IL18 ARPC1B EIF3I MAT2B GTF2I LYZ DDX54 FUS CHD4 ARPC4 RPL37A TIMM8B NAA50 PSMA2 SART1 XPOT RAB11B NOLC1 AKR7A2 NUDCD2 UQCRFS1 NUP88 TXN NIBAN2 STAM2 YBX3 DLST KDSR DIABLO PSME3 SPINT2 PEX11B ENAH PPP1R13L PSMB5 CEP170 SLC7A5 PSMD11 PDCD10 SH3KBP1 RPS26 TCEA1 ANXA3 NUP85 CAPZA2 RBM25 CLIP1 FLNA COX5B TARS1 EIF3CL LMAN2 DYNC1LI1 GNL3 DIS3 GSTO1 SBDS RAB5C NEDD1 PACSIN3 EHD2 HPCAL1 NDUFA10 MCM7 DBN1 MPST DDX18 CAV1 UBE2K SNRPD3 RPS28 ABCF1 NDUFB10 ATP6V1G1 PRDX6 ARFGAP3 EEF1D PDLIM5 ZFR RSL24D1 LRRC47 CUL3 FSCN1 GART DYNC1LI2 PTPN11 RFC2 SDF2L1 VIM FKBP15 ZNF638 GLUL KLC2 DNTTIP2 LMNB2 EPS15 SRP9 RBM4B BLVRA PMM2 RAP2B PLP2 TSLIG3B KRT8 TYMP DDB1 RAC1 CTTN HDLBP IMMT PAK2 ERP29 PLOD1 ACADVL ACTC1 RPL14 EPPK1 UBXN1 SNRPA YBX1 CPT2 LONP1 CARS1 PPAT NUCLEOLIN ACTN4 TPR EIF4H RPS6 ADIRF TOMM20 SLIRP HDDC2 RABGGTA EEF1E1 RRP15 FUBP1 HNRNPUL1 CTSZ LSM7 PDHA1 RPL17 MCCC2 HNRNPL CCT3 JUP EIF4EBP1 PPL ATP5MF CKMT1A CAPN2 SARNP SRRM1 HADHA SCRIB IPO9 RO60 PAM16 USP7 COX7A2 LRRC59 ERMP1 HSPH1 DNAJA1 HSP90AA1 DLG1 TBL2 MRPL9 THRAP3 DDX24 RAB1A PA2G4 CCT6A PRPF8 PPP1R12A PSMB6 RTN4 RPS18 ACADM CWC15 NSF PSMD2 COPS5 KTN1 HCFC1 RPS2 RAB3D H2AC21 PPP2R1A PTPA VPS28 CUTA CCT2 DCTPP1 UMPS PFDN6 PGAM5 CHORDC1 HMGN2 NDUFA5 TGM2 KRT81 HADHB MCM3 COL17A1 HPRT1 GNPAT RAD23B DARS2 PRPF3 MSH6 MBOAT7 HEXB SGPL1 ITGA3 PCBP1 MSN MACF1 RRP1B PCYT1A TPM1 ALDH1B1 CHMP4A CKAP4 NUP205 PPP1R14B RAB18 RPL35A DDX1 PSMD7 ARHGAP1 GTF2F2 HARS1 SGTA MAP2K1 HNRNPAB ARF4 TRA2A NDUFB9 ANKFY1 METAP1 OPA1 H2AX ACTBL2 TGOLN2 SVIL ECH1 ANXA2 RBM8A WDR18 MYH9 TRIP10 MARCKS GNB2 IKBIP GUK1 EXOSC7 SLK ATP6V0D1 RTCB DDX20 IVD NUDCD1 SRRT RRP9 GATD3 NUP54 UBQLN1 GNG5 ATIC EIF3F GBF1 DUSP23 RPL10 SUCLG1 DYNC1H1 SMC1A PC MTHFD2 NDUFA7 PPAN RPLP2 RAB2A ERP44 ANP32B PFDN5 FABP5 PSMD10 MVP LSR SERPINB6 CNOT10 LPCAT1 TSN GOT2 RAD23A HEBP1 SYPL1 MIA3 G3BP1 LMNB1 ACOT9 TLN1 PFN1 COPB1 CPD NUP153 PFDN2 NUDT21 UBA1 DDX42 PTCD3 RIC8A TRIM23 EDF1 SF3A3 SF3B4 FAU TIGAR ARHGDIA ITGB4 SKIC8 P4HB CSDE1 NDUFAF3 SRSF11 NASP LMNA HNRNPA3 SERPINB1 EXOSC8 CLIC4 NDUFA8 PEBP1 USP9X ACAT1
